Source: Rummagene, which extracts columns of genes from supplementary tables. Genes are given as human symbols even where the study used another organism, and not in the table's order.

Genes (8): BLK, ETS1, HIP1, IRAK1, MECP2, STAT4, TNFAIP3, WDFY4
Column: v1.xml-Table_1-Within_Gene

Paper: PMC4981330
